Source: Rummagene, which extracts columns of genes from supplementary tables. Genes are given as human symbols even where the study used another organism, and not in the table's order.

Genes (16): MT-ATP8, PPIA, MT-ND4, MT-CO3, MT-CO1, MT-ATP6, MT-ND3, MT-ND1, MT-ND4L, TBP, MT-ND2, MT-CO2, MT-ND5, MT-CYB, MT-ND6, GAPDH
Column: main.nxml-Table_1-Gene

Paper: PMC12683148
